Paper: PMC6179573
Source: Rummagene, which extracts columns of genes from supplementary tables. Genes are given as human symbols even where the study used another organism, and not in the table's order.

Column: ENEURO.0234-18.2018.nxml--Case
Caption: project by the Sydney Brain Bank’s Scientific Committee (PID167). Demographic data are shown in **Table 2**  Demographic data for HD and control cases used for cortical, striatal and cerebellar analysesHD1HD2HD3HD4HD5HD6HD7HD8HD9HD10HD11HD12HD13HD14HD15HD16HD17C1C2C3C4C5C6C7C8C9C10
Genes (17): C12orf57, C2, C3, C4A, C5, C6, C7, C9, HDAC10, HDAC11, HDAC2, HDAC3, HDAC4, HDAC5, HDAC6, HDAC8, HDAC9
